Paper: PMC5934743
Gene lists read by software from the paper's tables and supplementary files (Rummagene). Names were converted to human gene symbols, whatever the organism studied; row order is not kept.

Column: main.nxml--Carbon
Caption: one signal at 12.8 ppm was observed for sample A (form I; Fig. 6, **Table 1**)  ssNMR assignment for 13C signalsC1C2C3C4C5C6C7C8C9C10C11C12C13C14
Genes (9): C12orf57, C2, C3, C4A, C5, C6, C7, C9, SUPT20H
